Gene lists read by software from the paper's tables and supplementary files (Rummagene). Names were converted to human gene symbols, whatever the organism studied; row order is not kept.

Genes (34): ARID5B, ATXN7, BCL11A, BCL6, BHLHE40, CEBPB, ELF3, ELF4, FOSL2, FOXQ1, GATA6, GTF3A, HIVEP2, ID2, IFI16, JAZF1, KLF13, KLF6, MAFF, MKRN1, MYB, NR1D2, PARP12, PEG3, POU2F3, SKIL, SLC39A10, SMAD1, STAT1, STAT3, TRPS1, VDR, ZC3HAV1, ZFP36L2
Column: oncotarget-08-16951.nxml--Gene_Symbol
Caption: To identify transcription factors among these differentially expressed genes, we compared a list of **1**  Differentially expressed transcription factors identified in long-term ovarian cancer survivors when compared with short-term survivorsELF3ZC3HAV1FOXQ1POU2F3IFI16FOSL2ELF4ATXN7MAFFGTF3APARP12NR1D2SMAD1MKRN1STAT3VDRSTAT1ARID5BBHLHE40JAZF1MYBID2KLF13ZFP36L2BCL6SKILKLF6HIVEP2BCL11ASLC39A10TRPS1CEBPBGATA6PEG3

Paper: PMC5370013
